Paper: PMC4595059
Gene lists read by software from the paper's tables and supplementary files (Rummagene). Names were converted to human gene symbols, whatever the organism studied; row order is not kept.

Column: 12864_2015_1947_MOESM6_ESM.xlsx-Late_pregnancy-Unnamed_2
Genes (72): CDK4 CNDP1 HIBCH CTSK CPT1A APP DCTN4 HSD17B10 ATP5PD ACADVL ATP5F1C FCGR3A ALDOC C1QB DDB2 CDK1 C1QC CCNG2 GM2A CCNG1 HADHB APH1A ATP5F1D CLTA GADD45G H3-3B LAPTM4A ALDH9A1 ATP5MC2 AP4B1 HDAC2 ALDH6A1 AKR1A1 FCGR2B CCNB1 CTSC CALM3 ATP5PO HADHA LAPTM5 FUCA1 ATP5F1A CCND1 GNS CASP8 H3-3A BCKDHA LAMP1 LAMP2 ADAM10 CTNS CTSW ITPR1 CTSB CTSS GALM ALDH7A1 ASAH1 C1S IFT57 DCTN2 LDHA ACSL5 LDHB ACAA2 HTRA2 BAD GADD45A CALM2 GCK ACAT1 CTSF

Column: 12864_2015_1947_MOESM6_ESM.xlsx-Lactation-Unnamed_2
Genes (55): HMGCR ATP6V1F FDFT1 ETNK1 HSPA8 LCAT HMGCS1 GK FDPS DHCR24 HSD17B7 DUSP1 GNA12 JUND ATP6V0A1 DGAT1 KDELR2 DHDDS HSD17B12 AGPAT1 DPM2 IL1R1 DUSP4 ACSL1 KRAS DHCR7 ACTB AGPAT4 ATP6V0D1 FOS ATF4 FADS2 DBI GPD1L ALDH2 ATP6V1C1 B4GALT1 DUSP5 CD14 ERO1A FABP3 CPT1B ELOVL6 EBP HSPA6 DDOST GPAT4 CHKB DUSP6 FADS1 FABP4 GPAM GADD45B GANAB CHKA

Column: 12864_2015_1947_MOESM2_ESM.xlsx-Late_Pregnancy-Table_S2_RNA-seq_data_for_genes_more_highly_expressed_during_late_pregancy
Genes (1222): MNS1 PRDX2 NAAA LIPG GGT6 WDR90 RPS23 NPM1 LSM3 CRYAB JAML DYNLL2 RPL35 BPHL ACTR3B TAPBP CDCA7L ANP32A HTRA2 EIF1AX SOSTDC1 ZC3H14 CD44 NCAPG MCM4 HSD17B10 CRISPLD1 NME3 SERTAD4 NDUFB9 CDIPT LTA4H VAMP8 LSP1 FCGR2B AHR NAA10 GNS RPL13 DBP GDF10 HSP90AB1 CNIH4 RNF180 DHRS3 CCT3 PRIM1 RAD54L RALY CALD1 PTPRC NT5C MRPL10 BUB3 CTSB NDST1 CDCA8 CD47 MME ITPR1 PSMB4 LMO7 SERPINH1 CSNK1E TMEM59L TAP1 SHISA6 ABHD12 SLC29A1 ACSM5 SNRPB LSM6 GCNT7 RPL23A ZMIZ2 TSC22D4 SRD5A2 PLA2G7 ZBED5 KIF4A TCEAL4 VEZF1 GGA2 SNRPE LGALS9 LTBP1 CENPN PGLS PRXL2A HMG20B HNMT RAB14 IDH2 KAT2B HNRNPH1 FCGR3A MIA COQ8A FDX1 TMEM176B EEF1G SDC1 CXCL10 ALDH6A1 ATP5MC2 RPS18 ACER3 CITED4 EFS IRX3 TOP2B ACSL5 ZNHIT6 CEBPZ RPL36 DCN CA2 GNAO1 KIF23 OCIAD2 PERP PHB2 WDR13 SNW1 ADGRA3 KLRG2 RPL7 NEIL2 RCN1 RIT1 FOXS1 TAF1D GOLM1 TEX9 TCP1 MMP23B WDR6 TAGLN2 MANBAL PSMA3 STAT5A SLC15A1 PTN GNG5 GRHL1 RPS15 CCL21 PSMB3 C1S HNRNPL RMDN1 DTWD1 MSH2 UBALD2 TBC1D14 BUB1B FUBP1 UBXN11 U2AF1 AP4B1 FCER1G TMOD3 GNA14 ATP6V0E1 ANXA1 PTPRF MAT2A UXT ECH1 ABCD3 ITGB6 YPEL5 PABPC4 CDCA3 CETN3 TOMM22 LAMP1 RPL27 RPL22L1 SPINT2 TMEM150C NOB1 RPS8 MLF1 PHB1 SLC25A5 XRN2 EHF RHNO1 GADD45G EPB41L2 MPEG1 ID3 PRDX3 IFNGR1 RPS21 NAP1L1 CIRBP CDK4 PNPT1 COL5A2 CCN2 CERS5 EEF2 RASGEF1A COL16A1 KHDRBS1 ESM1 PIN1 CDK1 PSMG3 RAB19 ERBB2 CCNI RPL14 CCT2 RPS7 TOP2A FERMT2 GFM2 AKIP1 RPL22 NT5C2 CUTA ABI3BP PTPMT1 PSMB8 PRKAG2 TTC29 APOD AKR1A1 R3HDM2 RPL39 SHKBP1 LEPROT PPT1 PSMA1 POP7 PAN3 IFI6 PHKG2 RIPK3 ART3 PPP1R14B EIF3G ACOT8 FH DTD1 RPL12 GCK ATP5PB HNRNPA3 HSPA12B EIF4B CD2 MDP1 HACL2 ATP5F1C NSMCE4A CRLS1 PMF1 ALCAM NAB1 MMD LIMA1 CHRDL2 METAP2 SNRPA TRIM34 SLC28A3 RPS19 DDAH2 NCF4 LRATD1 ERBB3 MED17 CCNF TKT CACNB3 GNLY BRD8 GET1 GALK1 COTL1 EMCN UQCRH HADHB TAX1BP3 TCTN3 GBP5 PCMTD2 PRDX1 PAK1 CNMD GPC4 RBM3 FGL1 SPARC RPL8 UBE2T VASP ZNF32 LUC7L LUM RORC CSTB PSAP RBM39 KIFC1 CCNA2 CNBP MAZ NDUFV2 ETFA MGLL PSMB7 TTC14 LXN DDR1 SUCLG2 ATP5PD SATB1 EIF3E CTPS1 PRR15L TMEM150A PPID EIF2S3 PLEKHS1 MCM7 HNRNPDL IGFBP7 ARPC5 EIF3L SLC12A2 C1QTNF5 ALDOC CCDC12 RPS27A PGLYRP1 GM2A PEF1 SUN2 IGFBP4 SLC37A3 SAE1 SPAG7 SERF2 RGL2 GSTK1 SLC48A1 DDX17 SSRP1 C1QA EIF4EBP1 KDM5B TGFBR3 TMEM9 SHISA2 CLEC14A PDCD4 LIG1 PNN RPS27 PICALM DENR ACTL6A IL2RB GTF2I EEF1D SLC25A39 HES1 GALM PRPF39 NKAIN2 IFT57 PLPP3 WDR38 CDS1 RBBP4 CCNB1 DCTPP1 SCAND1 CSDE1 TPM4 NUF2 ECSCR KANK1 RNPEP MFN1 MARCHF7 ANXA2 SYNGR3 NUCLEOLIN CXCL9 KLF11 STEAP2 NET1 SMC2 TMSB4X ID2 PARP2 GATM MED4 VGLL1 UHRF1 CCL14 FES TRPS1 KIF2C MBD3 RAC1 RACGAP1 CCL5 ANKS6 DLG3 PCLAF CCT8 DOCK10 AMDHD2 RPL7A TRA2A GTF2H5 GNG11 CCDC28B ALAD CMTM7 GALNT12 HTRA1 NOP56 SNRNP70 ANKRD35 SPINT1 CD3G CLK1 KIF22 CLDN8 TUBB2A POLE3 TTLL1 RBBP7 RFNG IK NUDT6 PALMD RPS26 FXYD6 RPL9 MCM5 DCPS SPTLC1 H3-3A ALDH7A1 APH1A B2M CUEDC1 RNF114 CLINT1 DTX3 SFRP2 TPI1 HDHD5 SEMA4C HNRNPD PIK3C2G EEF2K RPL37A TMEM139 IPO5 PTGR3 EXOSC5 PYROXD2 PLPP2 NIT2 RPL10 CD52 PEX5 RCE1 PCBP2 OVOL2 F11R MANSC1 MRPL45 NKD1 ECT2 SESN3 WWC2 TGFBI NDUFS2 ARHGAP26 RBBP9 HCAR3 SLC35A1 MRPS21 MAD2L1 CTSS CTSW TASP1 RPL31 TBL1XR1 RPL3 ZDHHC1 SVBP MBNL1 NECTIN4 RPIA RBMX GATA3 TACC3 CHCHD10 NASP CALM3 GLTP BNIPL PUS1 AIF1 ZNF3 SMIM7 MCM3 PTK7 RPL5 GZMM S100A14 UBE2E1 IAH1 NONO SLC27A1 CAP1 SRSF7 DYNLT3 MRPL3 PRDX6 RPL24 TFPI2 ROM1 CDK5RAP2 SFPQ G0S2 UBASH3B RPL28 CHMP4A PTPRCAP B4GALNT3 EEF1B2 SF3B5 RAB24 ERP29 RAN MAP4K4 ARPC3 SMIM11 LUC7L3 NANS CHD3 SMC3 PDCD5 MTSS1 UPF3B RNF187 ST8SIA1 FUZ ECI2 HNRNPH3 TRIM28 POGK VTI1B PECAM1 CCDC13 CCNG2 ZFAND5 IFI35 SOX4 NDC80 TSPAN12 INO80B TCEAL1 KARS1 PCED1A MORF4L1 ATP2B1 ANGPTL4 TPM3 RPS29 GYPC ITPA SDHA TPPP3 WBP1 SRPK2 IRF1 ZSWIM7 PFKFB3 CHRAC1 GSS MSRB1 IL2RG SRSF5 STOML2 B4GALT3 MRPL9 VAMP3 AK2 RPL15 SOX9 FAM3B USP16 RPL18 RPS9 UBL3 COMMD1 SNX4 BUB1 RANBP1 KRT7 RPL30 VAV3 PC TM4SF18 LDHB EML3 SH3D19 RFC4 PPP1CB CD2BP2 SAT1 RTKN SMOX LSM7 ARMC10 HSPD1 BLOC1S1 PDLIM1 RFC3 NUDT2 RIN2 SMARCE1 TSEN34 RPLP2 EEF1AKMT2 NDUFS5 CNN3 ABCD4 HMGN2 HS3ST1 NCAPG2 LRPAP1 EIF3M PARP14 LZTS2 MAP4K5 RNF13 H3-3B TNFRSF21 PDK4 IGFBP2 CLDN4 PCBP4 SMARCD2 SLC13A2 IKBKE DDX39B SRGN HMGB3 BTG1 HSD17B4 COPE SF3B1 CKS1B VEGFB MYLIP C1QBP SFXN5 ITGB1 COLEC12 FLNB LRRC31 DLGAP5 EIF3F ZNF532 ADTRP CD9 ADI1 RPL37 AKTIP SEC11A MAP3K1 IGSF9 PSMA4 MCM6 ATP5PO HADHA CALM2 COMMD2 ABHD14B RANGAP1 NIPSNAP2 ALDH1A1 MSRB2 NUB1 RPL6 CTSF RNPS1 HNRNPLL KRT5 STX7 RPL23 RPL21 CCNG1 SLTM DCAF4 ALDH9A1 RBM5 PLTP CTH TOM1 GDI2 ACADVL SHF MRPL19 CITED1 MUC20 STK17B TMEM42 SNRPD2 HNRNPA0 ARGLU1 GPX8 ANXA4 VIM UNG ROGDI PSMA5 CXCL16 PSMD13 KATNA1 BCL7C NEK6 STAT1 IFT52 RPL18A KHNYN SUMO2 SLC18B1 TP53 DTYMK TYROBP CASP8 MYC PPP1CC NCK2 CADM1 PEPD CLK4 APEX1 RP9 PSME1 FCHO2 REEP6 PSMB9 PSMA6 PFDN5 NSMCE1 H6PD ATP5F1A BMP4 CARHSP1 ALDH1A2 EFNA1 CORO1A TAF7 ARHGEF39 ERH ZNF503 UBE2C DNAJC10 SECISBP2L MCU ADAM10 FARP1 ARF5 RPL19 FANCD2 EGFL7 VTA1 WASHC4 OBSL1 TSEN15 SDHB PCNA RPL13A MYL6 PIGQ SESTD1 RABEP1 SRSF3 NGRN GTPBP6 AIMP1 FARSB SERBP1 SRD5A1 PSMD4 TFAP2C ING4 SRI LRP2 ARPC1B IDH3B PPA2 FCF1 STMN1 MPST MXD3 TPX2 COQ2 DCTN2 CYP24A1 MIER1 CD247 GPR39 AMFR NAT9 NT5C3A ANPEP SUCLG1 RPS5 SSR2 LDHA MCM2 LAMP2 CNDP1 SPATS2L RND3 DBNDD2 SERPINB1 PFN1 TXNIP HNRNPM APP YPEL3 FNTA STEAP1 RPS15A RHOJ RPS20 RRM2 RPL26 STAT5B CALCOCO1 CBX3 EIF3K TDP2 AEBP1 ST13 ZNF226 HMGN3 RNF145 HDAC2 SRSF1 LAPTM5 PABPC1 BARX2 CCDC3 PLEKHD1 CIAO2A CIMIP4 TMEM50A TST GRB7 SH3BGRL DCTN4 SPARCL1 KLHDC2 CAT SARNP RAB12 GMDS MRPL12 SNX6 ELK3 AAMDC CNOT8 FAU POLR2G FBL HMGB2 RPLP0 SDHAF2 IPO7 TUFM KIFC3 PBXIP1 PSMA2 CCDC82 RSL1D1 ALAS1 VAMP5 SPTSSB VDAC3 G3BP1 ACAA2 PHOSPHO2 SPG21 SPHK1 COL1A1 SLBP ITGA6 RHPN2 INTS11 XCL1 ERCC1 DCAF12 NOP53 RPS28 TMCO4 IST1 PSMB10 KL SYPL1 RPS3 KLF10 ATP1B1 PSMB2 PCOLCE SS18 RPS16 CDC20 RGS2 LMO4 LSM2 PLEKHA1 RPL38 FTL CCDC57 FMR1 PNISR PNRC2 PPM1F FRG1 IFITM1 PPIH CD7 ETAA1 YBX1 CPQ B3GALT4 A2ML1 CBY1 WWC1 GPA33 RAC2 WWTR1 FLAD1 RPL29 TRAPPC5 PHF23 ETFB PDZRN3 SRSF11 SRSF6 PAICS PARP12 GTF3C1 CDH3 TACC2 HFE MVP PDE7A OSR1 CLIC1 QDPR HNRNPF RPS13 TINAGL1 ARRDC3 NKG7 MNMIP1 PDXK STRADB DYNC1I2 CENPW ZCRB1 SLC44A1 ARHGEF28 CPT1A ACTR2 UBLCP1 MTARC2 LSM14A CMKLR2 KIF1C FAM180A NDRG1 RAPGEF3 SLC25A10 NPM3 SLC25A3 SLC25A6 ENO1 TRIP6 IL34 TIA1 BCL2A1 EWSR1 CD74 TGM1 TRPM2 ZNF185 TES ASAH1 SPINK2 RHBDL1 APBB2 HIBCH TMA7 BLMH CKS2 C1QB SLC24A3 ATP5MG SEPTIN9 UBE2L6 MT-CO1 PEBP1 GCA FXR1 DEK CLCN7 MLEC CTNS GRN CD53 CHN2 CLTA BCKDHA PCMTD1 BTBD2 TPGS1 PTTG1 PCCB GABARAPL1 SLC16A2 NACA DNAJC7 HACL1 ZBP1 CHMP5 IMPDH2 NREP HNRNPU CRABP2 GOLIM4 TXNDC17 SH3GLB1 HSPB1 ACAT1 BCAM HPRT1 MAPK3 SPC24 CAV2 CNN2 GNL2 BIRC5 EIF3H AURKB MITD1 ANXA3 TRIM7 RARRES2 LBH CD3E CEBPA PAIP2 PLVAP ADA ITGB7 MATR3 DSN1 CHI3L1 FBXO32 BTF3 PLSCR3 RAD51 LAPTM4A FUCA1 TRIM38 PRC1 CCT4 OLFML3 C1QC BDH2 OAF SCARA3 RSPO1 CAV1 ANO1 SLC22A23 DYNC2LI1 GGH SAV1 CCDC80 BTD NBEAL2 LRPPRC DUT GNPDA1 GPSM2 CTSK BRI3 CKAP2 LYPD1 MATN3 RUVBL2 RPL36A ATP6V1D TAP2 SESN1 CD34 CENPA SPAG5 MALL PDGFC SPHK2 LAS1L PA2G4 NFE2L3 TMEM87A STIMATE TMEM80 MATN2 TRIP10 UBXN1 PPIC GADD45A MGST1 SLC40A1 TBC1D16 SDHD SCD5 MFF PACSIN2 DDB2 M6PR MAF1 TIMM44 PMP22 PRPF40B NTN3 KIF11 DTNBP1 MTSS2 MRPS17 B9D1 SLC25A28 MAT2B SLC43A1 UTP14A EIF3D RNASE12 CFI TRAF4 KIF20A CSKMT ZNF277 ATP5F1D NDUFB10 CINP DLK1 MLPH ADAM15 CXCL14 LASP1 PSME2 COPG2 GIPC1 SCARB2 SMC4 MAL2 SET ISM1 SRSF10 CD96 SEPTIN7 JUP MAP1LC3B UROD PHLDA1 CAVIN1 RPS14 TM4SF1 NEK2 DAZAP2 PGAP2 RRM1 MCUB PDZK1IP1 TSPAN33 ARL3 BAD FURIN NENF TIMP2 FSTL1 MYBL2 TIAL1 DECR1 ABCA3 RPL11 SNU13 SGMS1 UCP2 DRAP1 PLA2R1 CENPF CXCR4 COX20 SNRPB2 NUSAP1 PLEKHH3 FCGRT HBP1

Column: 12864_2015_1947_MOESM2_ESM.xlsx-Lactation-Table_S3_RNA-seq_data_for_genes_more_highly_expressed_during_lactation
Genes (1046): SH3BP5 JAK1 ADAMTS1 GNMT SLC41A1 RDH11 SRA1 TRIM29 RASEF BRD2 CD82 ODC1 GPAA1 SLC1A1 AIFM1 CAPN2 ISOC1 SLC39A11 ERGIC1 CIT SLC16A1 RNASE1 CISH DNAJB9 SAR1A SEC13 ELL2 KRTCAP3 DEGS1 ELMOD3 HPN RAB3GAP1 DESI1 SERTAD1 SLC16A5 VAMP1 SNX10 B4GALT1 POLR3D TMX2 ATF4 KRTCAP2 ANO3 DUSP5 MT-ND4 SELENOW NDRG4 EYA2 GORASP2 SULF2 UBC ABR LMAN2 PLGRKT ARHGDIA DDRGK1 SERTM1 RND2 GCN1 HIBADH ARFIP2 TNFRSF12A MAPK12 VMA22 DQX1 HSD17B7 YBX3 S100A10 DNAJC12 PDHB TMEM208 PI4K2A MFSD12 MARCKSL1 GPR68 MPO SETD7 SRPRA TMEM205 PRPS2 SLC38A6 CARMIL1 PINK1 ITPRID2 YIPF4 NBAS WFDC2 INSIG1 S100A2 RPN2 ECHDC1 CLIC2 MTHFD1 ME1 ARMCX3 ATF3 PLD2 IRX1 BTG2 IVNS1ABP RETSAT CCDC149 PKDCC FZD5 HERPUD1 GALNT3 TPM1 LPO TENT5C P2RY1 STXBP2 WNT5A LSM12 GABARAPL2 TMBIM6 RNLS LMAN1 MT-CO3 TMBIM1 SLC1A4 SOCS1 ERO1A EHD4 CLIP2 ADPGK TMEM120B TARS1 CHKB KCNK6 DKKL1 CLTC SLC39A7 AARS1 MIB1 CAPN5 SURF4 LIPM ALDH18A1 STARD4 TMC5 LARGE2 PIM1 ELF5 PRKAR2B TENT5A CD59 UGGT1 TBC1D8 SEC23B MATK ORMDL3 FYRD1 TREX1 ARL4A SARAF FADS2 TNFRSF13B NECAP1 PPARD LITAF IGSF5 CREB3L1 F2RL1 EFR3A TFRC RAMP2 TM9SF1 VMAC TMED8 CLGN NCSTN SMYD2 MT-ND6 NDUFA7 PSAT1 TXNDC11 TMEM41A PRKG1 GNA12 COPB2 SEC61A1 TMEM120A SEMA7A MZB1 PNPLA3 CCDC107 ACOT11 TC2N PALLD EDEM3 SIRAL2 FST KLHL42 MYD88 CD164 SLC35B1 PTBP3 PLA2G2C TSPAN1 MAPK13 P4HB SLC25A4 OSBPL8 CAGE1 DPH7 PTTG1IP SND1 SEC23IP MUC15 PPM1K SEC16B ARHGAP35 SREK1IP1 PGD ATF5 MGMT SNAP23 RAB3D YIPF2 ASS1 LMTK2 PGM3 SPTLC3 LPCAT4 SLC20A2 TIMM8B SH3BP4 ATP13A5 PDP2 CNN1 IVD GOLGA2 SACK1F CYP17A1 ALPL DUSP1 ABCG2 BATF3 MUC1 ZDHHC6 POLR2A ZFP36 FOXO3 HAX1 SLC39A14 COQ10B PLAAT3 TAF15 SLC31A1 ATRNL1 LIPH RGS4 SNX19 ST3GAL1 PIGW SHISA5 SULT1C2 GSPT1 AP2S1 NCR3LG1 HYOU1 ACSS3 GNAI1 TRAM1 RAB3IP SLC22A16 HSPB8 EPX STARD8 STX3 ERP44 ITM2B BTC MPC2 BAG5 LONRF3 CSN2 SEMA3A EXTL1 FKBP5 ATP6V1F RHOF ACP5 GNE GRAMD2A TP53INP2 RDH10 TMEM109 MAN2A1 PSPH MAP2K1 CSN1S1 SREBF1 SSBP1 GPRC5B VEGFA ATG12 SPCS2 ESR1 FGFBP1 RBM25 TMED3 KLF15 RHOB DGAT1 WDR26 WARS1 PIGR SLC50A1 RRAS RPS27L ADGRF5 TMEM39A FAM107A SURF1 UNC13A GPAT4 RASSF3 PRRC1 FBXL19 SLC39A3 PARK7 RTL5 IFT46 DHRS7 YKT6 DHCR24 MTCH1 RNFT1 RET GLRX NAA20 UBE2F LYN SLC38A2 SIGMAR1 CYTIP LRATD2 BCL2L15 BAG1 NARS1 ASAP3 KDM5A GALE RRAD FZD4 ARF4 LPL SCD KLF6 COBLL1 LRRC59 KRAS LRP3 MOV10 TRIB1 MTMR4 TMEM33 COPS5 TAX1BP1 KEL HSD17B12 TYR TBC1D30 TBL2 DDOST SH3GLB2 YIF1A EXTL3 PEX2 SLC66A2 CD14 UGP2 FAM20A TMEM68 NXF1 JUNB MSH3 FDFT1 PPFIA1 CCL28 MAST4 CNNM4 GOLGA3 TRPM3 RAB6B COPS7A PLK2 UBE2J1 CALM1 NHP2 MDFIC UNC93A PANK3 LIFR DYNLL1 AHCYL2 CHAC1 MCFD2 TMEM167A TCN2 ANKRD22 PLLP PCK2 SHMT1 SKIC3 SIK1 PHYHD1 GOLT1B CFL1 SFT2D2 CCDC167 FAM234B ATP6V0A1 HMGCS1 LAMA3 PLP2 ARG2 PDIA6 CMPK1 PPP1R10 PDXDC1 SSR3 ETS2 EFHD1 HSPH1 ANGPT1 ATP13A2 HSPA6 STT3A NSDHL NR3C1 SEC24A BAG3 DUSP6 MANF CACHD1 CCNA1 KCNK1 TUFT1 CTNNAL1 LIG3 PMM2 HBS1L BIN2 TMEM171 AACS FABP4 EGR1 TMEM125 FOXJ3 AVEN LRRC20 FGR NME2 SCGB2A2 ASCC2 SEMA3C CAMKK2 C5 SNTA1 C2CD2 FRRS1 MKNK2 PRADC1 THYN1 ELOVL1 TRAPPC8 CARS1 DHCR7 OAZ1 RAI14 PSD4 SLC17A9 CKMT1B NXPE3 PPA1 ETNK1 CDO1 SEC61G MT-ND2 LYSMD3 SUPT6H USO1 CHMP1A RPP14 UXS1 EPHB3 GMPPB SDF2L1 LALBA PKP2 NFE2L1 MIOX SIL1 YARS1 SLC7A6 VLDLR GAS2L2 GPD1 TMSB10 TAB2 SCCPDH MANSC4 SPTLC2 AGR2 CIDEA MAML3 STON2 NMB SMPD1 MT-ND1 TMEM214 EIF4G1 EBP PLIN2 FABP3 BTG3 RORA FOXN2 SLC2A9 BPIFA1 CPT1B NDRG2 YIPF5 BICDL1 UBE2Q2 SLC38A3 SLC10A7 OSBPL10 GASK1A AZIN1 RELT TSPAN6 SLC23A1 BSPRY SLC2A1 TM9SF4 DBI MT-ND4L EIF4EBP2 UBFD1 TECR NUDT12 ALG14 TRIP11 MYO18A VPS35 ASGR2 IDH1 XDH GGCX LAMTOR2 FICD SDC2 SEL1L NDUFA5 FOS RNASEK LY96 PIGX SDF4 TMEM25 WDR1 LRIG1 SLC12A8 NUDT4 SCN1B GPX4 RAB25 CCDC47 AK3 FNDC3A ACTB TMEM119 EMP1 BCL6 CCNYL1 MIGA2 CATSPERG OS9 PTGR1 RASSF4 TSPAN13 AQP3 MFSD2A SYNJ1 CCDC88C SLC60A1 RAB11FIP2 SLC7A6OS TSPAN3 SPCS3 MOCS2 SEC24D SNAP29 GEM PYCR1 CDCP1 TNRC6C ALOX12 FDPS LARP4B ABCD1 BCAT2 MAPK14 ADM ARHGEF4 ATP2B2 RAPGEF2 PHF19 CBX4 GP2 ATOX1 NR4A2 MVD RPS6KA3 MICAL2 SELENOS HMGXB4 ALDH2 SLC35D2 UBE4A EIF4G2 GK5 ARL15 SERPINA1 SOD3 WNK4 AASS MT-ND3 SLC25A17 SNTB1 KDELR2 DPM2 RER1 CIBAR1 DENND4A ARFGEF2 BCAR1 ELOVL6 RAB26 ARL4D PNPO MRTO4 CCN6 MRAP2 PPRC1 GPCPD1 ARCN1 SLC30A9 ZNF592 ACO1 SC5D FBP1 SNAPC5 UBN1 PROM2 ANKH LRP8 SSBP3 MST1R TMEM181 OXCT1 LRRC8A USP31 PPP1R2 UNC13B SDSL SQSTM1 TRAF3IP3 CDK10 BTN1A1 SEMA4A WDR83 SARDH JUND GHITM CHPF CAD MAGIX CHKA MSMO1 SLCO4A1 BZW2 KANSL2 ATP2C2 ITSN1 PPM1A CYSTM1 MT-ATP6 KLF5 PDE10A NCOA4 SP140 PSME3 PIEZO1 SLC34A2 TFF3 GPAM POR LIN7A TMED4 SRM LCP2 ADRB1 EIF5 SRP54 EIF1 RABAC1 LCAT DHDDS MAPKAPK5 STXBP6 EPRS1 GK ATP6V0D1 TMEM70 NUP188 ADORA2B NT5E MKNK1 GCH1 SEC11C CSDC2 CDK18 CREG1 SLC35C1 ZNF76 RRBP1 SLC36A1 ARL1 NECTIN2 POLR3K NUDCD3 CMTM6 HID1 EIF4G3 TNIP1 AIF1L BSCL2 TMEM53 RBM47 CYTH3 GNA13 OSBPL1A RAB1A ARHGAP6 BSG NR3C2 TMCC3 MYO1E TTC39A TRAPPC6A AVPI1 GRINA SQLE PKD2 KRT19 KIFBP MAP7 GAREM1 DDAH1 GDA SUOX NCOA3 LSS EFNB2 ACO2 DUSP4 ATP2A2 PRKAB1 SEMA6D CDR2 MGAT1 UBA5 SLC30A6 TNS4 ELOA EMC7 CEMIP2 PARP4 CBR4 DCDC2 CITED2 GPX1 ADD3 IFNGR2 EPHX1 ERLEC1 FKBP11 SLC5A1 TM7SF3 CHP1 RAPGEF5 FADS1 IL6R SLC33A1 MGAT4A AK4 ARHGEF16 HSPA5 SLC1A2 F2R VCF1 ALG5 NCOA7 GANAB CRAT ALG1 PALS1 ASNS BCAP31 MKS1 IL1R1 TMEM184A EIF2AK3 AGPAT4 USP54 ALG3 NABP1 RAB2A TTC23L FKBP1A SMIM3 DIO2 MAN1A1 ZNF664 EIF2AK2 COPA DNAJB11 HAPLN3 NDUFS1 GPX3 CD63 AP1M1 HSPA8 MOCS1 CRY1 FTSJ1 SRPRB FAM78B OGDH C9 SWI5 DNAJB2 IER2 NQO1 MAP1LC3A SLC30A2 TMEM170A RAB18 RNF130 NUDT19 REXO2 CD55 ACSL1 TSPYL2 VIPR1 RASGEF1B CSRNP1 LCN2 LRAT HHIPL2 PPP1R15B NCOA2 GFPT1 RELA MT-CYB KCNK5 ZNF135 MTUS1 SLC39A9 SUSD1 GHR TLR2 CDKN1A GBF1 SEC62 KCTD14 NUS1 NUPR1 SURF2 ZC3H7A SNTB2 SLC1A5 PLOD3 ATRN EPB41 SLC25A1 CCDC91 SMTN TBC1D9B GSDMB DDX1 TRIB3 TMED2 NUCB2 ELAPOR1 NR4A1 LPAR4 TFG PMVK FTH1 PRKCH MFGE8 GCAT CMTM8 GPD1L NOTCH1 CCNY EIF2S2 MID2 PDRG1 UFM1 PIGK FOSB SLC25A21 TECTB PCDH1 IRS1 SPPL2A DENND3 EEF1E1 TMED10 FASN ESYT1 MSI2 TGFBR1 HMGCR HSPA13 RTN4 BDH1 TCIRG1 IDI1 DYNC1LI2 TNFSF13 TMC4 ADIPOR2 ORAI1 ADH5 KCNJ15 FAM110A LARGE1 PKM ACACA BEX2 ITPR2 GBE1 ZBTB16 HM13 HDLBP DNAJB1 SYNE2 CEACAM1 DDHD2 TOM1L1 SOWAHB ATP13A4 TPT1 RNF217 LRRC8C FCHSD2 HSD17B14 RASGRF2 MRPL17 TPD52 TMTC4 STOM SYTL2 CHCHD7 PSD3 ATP6V1C1 AGPAT1 NHERF1 MPC1 DOLK ABHD3 ACSM4 RNASE4 MTARC1 SPATA9 CRELD2 RND1 MT-ND5 CYSLTR2 RETREG1 EMC3 DNAJC3 SHTN1 LPIN1 SERINC5 SLC35A2 THBD MRPL14 SERINC2 DHRS1 TIMM10B RAPH1 WDR37 IRF6 PCYT2 SLC39A8 HLF SCYL1 SPTBN2 PM20D1 MEA1 PLK3 PLOD2 EPM2AIP1 FLVCR2 NDEL1 HEBP2 RHOBTB3 TMOD4 PLEKHB1 EZR SYVN1 RCC2 GPR160 TRIM25 ST6GALNAC2 STIM2 MPV17L2 GALNT5 NDUFB1 CBS CLCN5 SLC35E1 ACSS2 CD81 SAR1B RAP1B WDR47 SLC5A5 SLC4A1AP ELL3 HSP90B1 SUCO SAA1 TMCO1 ITM2C GADD45B MAP2K3 NFIL3

Column: 12864_2015_1947_MOESM4_ESM.docx-0-Gene_identifier1
Genes (16): NUMBL MAP4K1 TIMP1 FYN PRPF3 FLT4 CUL1 LALBA THBS4 URGCP VEGFC JAK2 TGFBI PDGFC LPO TET1

Column: 12864_2015_1947_MOESM5_ESM.xlsx-Late_pregnancy-Unnamed_2
Genes (289): CCNA2 HNRNPD ACAT1 ITGB6 CHD3 H6PD EEF1B2 CDK1 CALD1 ATP5F1A DLGAP5 FDX1 LAMP1 INO80B EIF3F ACTR3B CAV2 FUCA1 KRT7 GGH LAMP2 IPO7 IPO5 ACADVL B2M EEF1D ATP6V1D AK2 CAT ETFA DYNLT3 FBL KIFC1 EIF1AX EIF3H CTSK ATP5PD ITGA6 FRG1 DDR1 ATP6V0E1 BPHL APP ID3 FNTA CHMP4A CTSS EIF3D LIMA1 CASP8 DYNC2LI1 ATP5F1D ADAM10 GNG5 HNRNPF COPG2 CKAP2 CTSC HP1BP3 ALDH7A1 GRN ID2 BRD8 EIF3M KIF11 GFM2 ALDOC LMO4 PMF1 C1S ABCD3 EEF1G ACSM5 EML3 NIPSNAP2 CAV1 GOLIM4 BIRC5 DDB2 IGFBP7 KARS1 HMGN2 NOP53 DDAH2 EIF4EBP1 DCTN4 ANPEP COTL1 EIF3G FARP1 CLCN7 DEK CKS1B EIF3E LAS1L INTS11 RPL36A LAPTM5 ACTL6A CSDE1 DCTN2 CENPN AMFR CDK5RAP2 GNG11 C1QB GPSM2 CENPA HADHA ECH1 CLTA HDAC2 DUT APBB2 BTD CDCA7L CDK4 GTF3C1 EXOSC5 FANCD2 JUP CALCOCO1 CORO1A EPB41L2 ACAA2 CD44 COL1A1 ACSL5 KIF1C ITGB7 BMP4 GNL2 CCNB1 BAD KIF2C DENR ACTR2 EIF4B ARPC5 DTYMK APEX1 ALDH1A2 ASAH1 ADA KHDRBS1 CSTB ATP5MC2 CXCL16 ALDH6A1 CCNF HSD17B10 C1QC IDH3B ACOT8 H3-3B BUB1B IFI6 FMR1 CCL5 CRLS1 ALDH9A1 LAPTM4A CIRBP GADD45A GRHL1 FTL EIF3K CBY1 HSPB1 RMDN1 KIF23 DNAJC10 IGFBP2 CA2 CBX3 CALM2 EIF2S3 DYNC1I2 KIFC3 GYPC ARHGAP26 AHR ATP5PO GSTK1 CENPF ERBB2 ARPC3 ARPC1B CTNS KATNA1 HTRA2 HBP1 ETFB GNS PCLAF LIG1 CHRDL2 BARX2 HS3ST1 FARSB CDCA3 HSD17B4 GCK CINP FH FAU HMGN3 ELMO3 GABARAPL1 ERCC1 FLNB CITED1 DYNLL2 KLF10 FUZ HSP90AB1 CCNG2 CNN3 CRYAB CTSB AP4B1 DCAF12 GNAO1 HMG20B CETN3 CTSW CALM3 FXR1 FERMT2 ITGB1 HIBCH HADHB IFT57 B4GALNT3 CTSF CPT1A KIF22 HMGB2 CD74 HSPD1 GATA3 KIF4A G0S2 HPRT1 CHRAC1 CNN2 CCND1 EEF2K KRT5 ERBB3 DTD1 HMGB3 ACER3 ALAS1 H3-3A AIMP1 AURKB DECR1 ILF2 HNRNPA3 GATM EIF3L C1QBP CEBPA CDCA8 GIPC1 GADD45G CHCHD10 CKS2 ITPR1 ING4 CLIC1 ANXA1 ELK3 FURIN FUBP1 ATP5F1C IFNGR1 EEF2 HNRNPM AKTIP ERH LASP1 GM2A KIF20A CCNG1 COLEC12 KAT2B BCKDHA

Column: 12864_2015_1947_MOESM5_ESM.xlsx-Lactation-Unnamed_2
Genes (180): EMP1 GANAB CHMP1A GPAT4 EIF2AK3 TIMM10B EPM2AIP1 ATP6V1F FABP3 CBR4 HSD17B12 ARFGEF2 HSPH1 GPX4 GHR COPB2 EDEM3 FDPS HDLBP FKBP1A HYOU1 EGR1 LMAN2 DHDDS ATP2B2 AARS1 DOLK DNAJB1 EIF4EBP2 DUSP1 CD59 CEACAM1 CHKB FOXO3 BSG ASNS CD55 ACSS2 HAX1 CBS DUSP6 GCH1 DNAJB11 ANGPT1 GK CD81 CLGN ALDH2 AGPAT4 BCAP31 ETNK1 CCDC88C HSPA13 CD63 CIDEA AGPAT1 ATP2A2 BSCL2 DHCR24 ELOVL1 GPAA1 DNAJB2 GK5 IL1R1 ALDH18A1 ACP5 HSPA5 HSPA8 EBP ERLEC1 CCDC47 ERP44 DHCR7 DPM2 ITSN1 IFNGR2 EXTL1 ADIPOR2 ADM ADRB1 CRELD2 FASN CYTH3 DEGS1 BTC AVEN GBF1 FADS2 CREB3L1 GPD1L ATP6V0D1 CAPN2 LBP CHKA LMAN1 DDOST ARCN1 CHPF LARGE1 ERGIC1 AASS ALOX12 COPA INSIG1 EXTL3 GNE DGAT1 GCAT CPT1B DNAJB9 LIN7A BCAT2 FABP4 ELOVL6 FADS1 GOLGA3 KYAT1 MT-CYB F2R GALNT3 GGCX AACS IL6R ALPL HSD17B14 HMGCR BTG2 ESR1 FOS DNAJC3 ABR JUNB AP1M1 ASS1 DUSP4 HSD17B7 ERO1A GABARAPL2 AIFM1 GNMT KDELR2 FDFT1 AP2S1 EPRS1 CLTC DHRS1 BCAR1 CKMT1B ACACA ITPR2 CDKN1A EFHD1 GPAM ACSL1 IRS1 KRAS HM13 DYNLL1 ACTB CYP17A1 CDO1 HERPUD1 EPHX1 LCAT GPX3 HMGCS1 ATF4 EIF2AK2 AZIN1 AGR2 EHD4 LIFR FNDC3A KRTCAP2 ABCD1 KRT19 HSPA6 GOLT1B CRAT CD14
